Paper: PMC5927328 (part 4 of 5)
Gene lists read by software from the paper's tables and supplementary files (Rummagene). Names were converted to human gene symbols, whatever the organism studied; row order is not kept.

Column: NIHMS77085-supplement-Table_S2.xlsx-Table_S2A_Genes_H3K27ac_enh-Unnamed_2
Caption: differentiation gain or loss clusters are associated with leukocyte differentiation, activation, metabolism, and phagocytosis (**Table S2**)
Genes (2320): DMXL2, OMA1, HAS2, ABCA6, LRRC32, HMCN1, ARMH3, PPP1R1B, UST, RAB31, EXOSC5, CNR1, GAPVD1, R3HCC1L, A4GALT, LYSMD4, CTDP1, AMIGO2, NIPSNAP3A, MBOAT1, CD1A, TMEM131L, TNFSF4, IGHMBP2, KIAA0513, BRPF1, FEZ2, TMEM131, BMF, PDGFC, SCGN, NEK3, SMAD2, OPTC, NDUFB6, PRPF39, WDR45B, LYST, EPN2, PHACTR4, CD2, TMPRSS5, KCNIP2, CTSE, ITGA6, PPM1L, SIT1, SGPP2, ME1, CUBN, CEBPD, CAMK1G, DPH3, EMC2, PGS1, AIG1, NF1, SLAMF6, ARHGEF6, ARHGAP24, TLE3, NSMCE2, PREP, ACER3, SLC47A1, KHDRBS1, SERINC4, GATA3, ZMYND11, IQGAP2, CYP1B1, WNT3, GPR34, STAT5A, NR5A2, TFAP2B, KLF17, SH3PXD2A, NTPCR, PPP1R12A, DCANP1, PI4K2A, ZFAT, DUSP4, ECT2L, FTHL17, PSMD6, SPATA31F1, GUCY1A1, NICN1, LIPA, TOP1MT, CELSR1, LGMN, SMIM29, GTF2I, GPR68, TIAM1, CASS4, TGFBR3, PCNX2, KLRG1, ZFP36L2, B4GALT5, OSBPL11, PIM1, RHBDF2, TLR5, TET3, IMPA2, CDNF, STARD13, AMPD3, NOX3, USP10, MEGF10, FOXO6, FOXN3, BCL2L11, PPP1R3A, CLXN, SLC44A2, ADCY4, CPLANE2, GPC4, RANBP3, NUFIP1, CCND2, SPRY4, SMN1, COL22A1, REL, SUGCT, OSBPL5, GPR3, PIK3CB, NUP210L, LMO2, CYP24A1, LPAR6, RNASE1, LPGAT1, LRMDA, LY86, SCLY, FCHO2, NPAS1, MB, RAB11FIP2, LOC400499, DTNBP1, IL10RA, RNF213, WASL, CLDN4, NUP93, RPL3, TKTL2, RASAL2, AKNA, FNDC3B, SYS1, PBX1, PTGER4, BMAL1, NKRF, TBC1D9, SETD4, NR4A3, DIP2A, TIGD2, COLEC12, ZFHX3, BACH2, RIN3, YJU2B, ASXL1, SCAP, PBDC1, TENT2, CNIH4, MGAT1, ING2, ALG14, MMRN1, RAP2A, MAP3K12, MLNR, SCARB1, GPI, YY1, CAMK1, IVNS1ABP, ACSF3, ANXA13, FEM1B, CCDC66, UBASH3B, RPS6KA5, ZNF778, RASGEF1B, CPEB4, DNAH11, NFAM1, CTSK, RBM47, PTGFRN, LSM4, FIG4, MPO, KIF24, KLHL40, DAO, JARID2, GRN, KCNAB2, PROC, REV3L, RAB32, ASGR1, ARHGEF3, GTF2H5, GLRX, LMAN2L, RAB10, PTPN18, EFCAB8, ZEB2, ZMIZ1, SOD1, FNIP2, SSPN, TIMP3, GNAT3, NPFF, GPX3, TRPA1, S1PR2, ERMARD, AGTPBP1, STT3B, MFAP5, CHMP6, MPI, FIGN, CEP63, QRSL1, PHACTR1, WIPI2, DRAM1, TMCC1, ACKR3, LAT, MORC1, MYOG, RNF130, WIPF3, AHRR, SLC25A39, KIAA1586, ELF5, G6PC3, ZBTB38, SYTL3, ZNF672, PGGT1B, RAB7A, GK, DENR, NTMT1, AMMECR1, PNRC1, LRP12, CCL2, EFNB1, RPS6KC1, TTBK2, QSOX2, MYO9B, TNFRSF1B, PRPS1L1, TMEM94, ADRA1D, DUSP6, KCNS1, NRN1, MARF1, GALNT2, SSR3, PBX3, PTGER3, PLAU, SIPA1L2, ALDH8A1, ARMCX4, EML4, SIGLEC11, PAQR8, SLC7A8, G3BP1, NEFH, ACOT6, CDC42EP3, UBXN6, NR1H2, RBP1, HCRT, MBNL1, SCAMP1, SRR, CDR2, CTNNB1, PLBD1, PPP1R17, INTU, HGFAC, JADE1, CHN2, GSDMC, ATP6AP2, SLC35B1, MSMO1, TFRC, GPR6, UTRN, MICU1, CTSB, LBR, RPS6KA1, CIAO2A, ZNF652, SNX13, FBP1, NOTCH2, RPL27A, CTXN3, RUSC2, OR13A1, DERL1, CLIC6, OTOA, PIK3CG, SLC4A7, ITPR3, CBS, THSD7A, POLI, GSDME, CHI3L2, CDK19, TOX3, EIF4G3, MRC2, RBM20, CCL22, TAS2R41, PELI2, TEX14, TMEM170B, RRP1, AQP6, ZFYVE26, ARHGEF7, SERPINB13, SLC35F5, THBS4, GTF2A1, SPIRE1, STAG1, CUL2, RNF217, AGO1, GLUD1, PLPP4, SMURF2, PLXNC1, STX7, SLC15A2, GINS3, SCN2B, SERPINF2, MED28, PPP4R1, ARHGAP12, ZC3H12D, PSMA1, PIAS1, TP53TG5, SERTAD2, PDCD4, SH3RF1, PHYKPL, DHRS7B, TBC1D8, CLDN19, EXD3, VEGFA, FCGRT, GAB2, THUMPD1, KRAS, ACVR1, ADIRF, SAT1, SDCBP, RSL1D1, SPTBN5, DENND4C, PRLR, ASB9, STRA8, KCTD6, PRIM2, SMAD7, SIL1, WNT6, IL18BP, TEX264, BIN1, NSMCE1, GFOD1, ARHGAP18, RASSF4, CAPN8, PTPRU, AUTS2, MAP4K3, DNA2, CD9, UCK1, MSANTD3, RAPGEF6, STH, EXTL1, SFT2D1, CD28, OR10D3, TNFSF10, LMLN, ENOX1, SSH2, PLA2G5, PTTG2, LRATD2, TANC1, MAD1L1, SPN, NUP160, ILRUN, ASIP, DNM2, TBC1D4, NR4A2, SLC4A11, HABP2, SLC22A8, TMEM26, RPE, AAK1, NBEAL2, SPTSSA, LILRB4, TIPARP, C17orf67, ACP3, IKZF1, FZD5, WARS1, PCOLCE2, RNF216, ICA1, MEX3A, TOM1L2, TGM2, ENOX2, SGK1, INPP5A, SLC25A29, PICALM, SRL, DEGS1, TMEM59L, KCNJ2, PCM1, MKNK1, DUSP10, CA4, CORIN, SGSM3, KLHL31, SHISAL2A, NPIPB11, EPC2, GIMAP8, DDX27, ARHGEF28, ALG10B, USPL1, FOXC1, KCTD7, IP6K2, TPT1, SLC39A10, KAT6B, PRDM10, NR2F2, PARP11, CPPED1, ANGPTL6, MAP9, CASQ2, PAM, GLYATL1, MLF1, TPCN2, CH25H, SLC39A9, OGFRL1, PIK3R3, SNAPC1, POU3F3, CEBPB, THUMPD3, TCF4, ERRFI1, RNF34, HMOX1, ATP10B, NFKBIZ, TNS3, GRK2, MGLL, CD6, BMP2, ATP5PO, SIRPA, BROX, EPG5, ZNF589, NT5DC4, NCS1, MID1IP1, OXER1, GPCPD1, ARHGAP10, PLXNA1, LYPLAL1, TMEM144, TATDN1, VCL, HTRA4, CERS4, CARD11, UVRAG, ATP10D, ESR1, PTPA, CDC37, MKX, ETV5, HMGCR, LTA4H, FOXO3, APH1B, TBC1D1, GPR35, LMNA, IFIT3, GRID2, SPINK1, YPEL2, EPAS1, KLF9, KLF12, SSUH2, LPAR1, BTAF1, DYRK4, EBF2, MDH1, SORCS1, ERAP1, ZNF621, CDH19, MTSS2, ZFHX4, SPTLC1, ZNF366, TREH, ABCA4, FOXP1, PFKFB4, SCGB1A1, SHMT1, IL13RA1, PARN, TMEM255A, MIDEAS, VWF, ARL4C, DAP3, F2RL3, ZRSR2, FAR2, RAF1, TMEM230, XYLT1, CYP2R1, STX2, PROK2, ERC2, RIMS2, RASGRP3, POLR2A, GATAD2B, USF2, SERINC2, BICRA, TMEM178A, NAA30, KLHL6, SLC9D1, DOK1, ABCE1, EIF3G, ZNF385D, MSR1, NUP85, BCOR, OAZ2, ISM2, DEPDC1B, FMNL2, SERINC5, MGAT5, ACTN1, FOXK2, SEC61A1, MITF, NDRG3, MAGEA8, STOM, DNAH14, CELA2A, ESYT3, RGS2, POR, TNFRSF21, C1QTNF9, ADAM10, RCBTB2, C10orf105, CHST2, WDR1, ETV6, MYOF, BNIP3L, KIT, DTNB, CENPU, PRKCH, ZDHHC7, ESD, APLF, RAB11FIP4, VKORC1L1, USP24, NLN, RNF7, SNX9, ODC1, SH3BP5, ADAMDEC1, CD46, DOCK11, PLPP7, RXFP4, MSLN, GJD4, ABCB11, NUDT16L1, TUBA1A, FGD4, SPIN1, ABCA9, TOR1A, ARHGAP17, CCDC92, NRP1, SMG1, CHM, FDX1, ADM, TRIM2, KIF1B, MCF2L2, HLX, MCFD2, TICAM1, YWHAZ, RAB14, CBLB, MME, UPF2, VPS8, YPEL1, LAMP2, CMTM7, DEF8, STAB1, GAS7, ARTN, PKN2, SAXO6, FABP7, CD164, ASIC2, RGS12, NPIPB4, EFR3A, NUDT5, PLSCR1, FAM110A, ZHX2, GMPR, RANBP3L, RSRC1, PPARGC1B, ACAD9, DEPTOR, OR14I1, KRR1, IDH1, EQTN, NOTUM, COPS2, RSPO2, SOX4, ADO, ZDHHC9, ADAM30, CYB5R3, ZNF516, RBM12B, EPS15, FKBP15, C2CD2, TRPS1, KCNJ9, UBLCP1, PPM1D, CRLF3, B3GNT2, CXXC5, TMCC3, PCDH17, DEFB129, SERPINH1, RCVRN, SLC30A1, ADA2, WBP1L, PLXNA4, BTBD1, NTAN1, METTL4, EDEM1, LAMB3, PPP1R14C, PTTG1, CREG1, CCNH, MYO1B, TAS2R40, USP6, HDHD5, ATP23, OR10G7, SCAMP4, CYFIP1, SOCS6, RAB11FIP1, PABPC4, ERN1, UBC, WSB1, RPL37A, CLDN23, TDP2, RYK, FUT8, FAM53B, INPP5F, TBC1D7, LAPTM5, ATP13A3, ABHD5, AMPH, GNB4, HNRNPLL, AHDC1, EVL, APLNR, GALE, SLC18A1, GALNT9, KMT2E, SNX29, GGACT, FANCE, PTCD2, ITGAD, TRIM37, GTF2E1, FBXL3, SCYL1, ZNFX1, DBI, IL21R, OTULIN, SLC22A16, FAM241B, ELL2, TAB2, HS3ST2, IGSF8, CPM, SLC27A3, GUCY2D, BCAT1, MLPH, IPO7, CDC14B, CSF1, ZEB1, TMC1, G6PC1, CD207, KLHDC8B, WNT5A, SNRNP48, CADM1, TCF12, PKDCC, SLIT2, NCOA1, SEC14L1, TPST1, ILF3, LSAMP, PRPF18, KCNJ1, MESD, HDAC6, SLC25A13, RBMS1, XKR3, HTR2A, INSM1, PNMA5, ADAR, FMO4, ZBED3, SLC66A1, CTLA4, PRDM1, CYBC1, ME2, NRROS, MYBPC1, TXK, FERMT3, KLF4, CCNG1, SLC22A5, GRPR, TG, MEGF9, ASF1B, NUBP1, ASB1, CD83, MACROH2A2, NDRG1, HNRNPH1, PDK4, CHRDL2, SOX6, DYSF, TBL1XR1, LPP, MSL1, FTO, DNMT3A, FANK1, STMN2, PPP3CA, DIPK2B, ABCA1, HOOK1, DAB2, LASP1, C9orf72, PRRC2B, SNRK, CEP295, USP15, RARRES1, CACYBP, LRRC37A, SEL1L3, LRRFIP1, FCN1, PRICKLE3, PRKCE, UCP3, PRKAG3, TCP10L, MLXIP, ULK4, NUP50, STAT3, CTNNBL1, PLEKHB1, BRF2, DNAH17, CISD2, PRX, PDP2, CFDP1, CEACAM16, EIF1, TRIO, GDF15, VOPP1, GCSAM, PPIAL4C, UBE2E1, CAPZB, CLN6, PDLIM5, MYO5C, PRKAR1A, MAFB, CELF6, SIAH1, CHRNA1, LAP3, CD48, MYBPC2, ATP8B1, HM13, VNN2, AP2S1, MAPRE2, BCAR3, CD200R1L, FCGR1A, CPNE5, MAP2, SYT6, TXN, PCNX4, SPRY2, MYOZ2, POU5F1B, IRF5, ARG2, PPIP5K2, CACNG2, ELAC1, DENND3, STON1-GTF2A1L, SMARCD3, FGD6, FMN1, ABLIM2, AGPAT5, AQP9, ADAM9, DLX2, HIF1A, BCAS1, THOC1, ERCC4, SORT1, LPCAT2, RAP1A, DGKG, OAT, DIAPH1, LDLRAD4, SLC2A9, FCGR3B, FXYD2, CAMSAP1, PGF, ATP9B, PAPSS1, PHKB, CNIH3, SLC16A2, TRAF3IP2, TRIM33, SESN1, DPYS, SSC4D, UACA, RIPK4, SLC35A4, SLC28A3, CEP55, RUFY4, FZD2, RTN4IP1, ADTRP, BMP2K, LONRF3, PCSK1, VSIR, MMD, SLC22A15, GRID1, SPMIP7, TLR1, ABCA8, IRAK3, VASH1, DR1, PRPS1, ST3GAL1, CLMN, CHST13, DENND2B, PRSS12, SARDH, DIAPH3, TGFBR1, CDV3, NECTIN2, TPCN1, FLVCR2, CALM2, MAP3K5, TRPM2, POMT1, CLEC18A, EFEMP1, ITGAL, CORO1C, TFB1M, TNFAIP3, EHD2, NDUFB9, FGL2, MAML2, ERMP1, TBX19, TRPV6, TP53I11, CLDN14, TMEM247, SLC38A1, TNS1, LCP1, CALHM2, CEP85L, FOS, ADAP1, NHLH1, CUX1, RAI14, CNMD, EPB41L3, ARID1A, ARHGAP26, IBTK, CACNA1C, TMEM39B, GNG7, ZFYVE16, PLCG2, TCEANC, RNF135, TBL1X, CALN1, TPRA1, ZNF622, SEC62, BAMBI, IKBKE, KCNC4, ACTA2, ZBED5, MUTYH, HMOX2, CRTC3, IRF2, FAR1, CCDC6, DHRS3, FGFR1OP2, SFMBT1, FZD3, SNAI3, PDP1, KRTAP19-8, MRTFB, ITPR2, SMYD3, CEBPA, NCK1, GNAQ, CAPG, MRGPRF, LIMD2, FNBP1, EP400, C2CD5, RPL21, SMURF1, NAP1L1, KCNE3, NABP1, RPRD1B, PC, SNX2, TGIF1, ARHGAP15, TRIOBP, STK39, TTLL4, USP32, ITPKB, PRR5L, SPRED1, TMED10, GPR146, CD300A, SDSL, FCRL3, UPB1, PARM1, PCBP1, PSCA, IQCJ-SCHIP1, RPS6KA2, HNRNPUL1, OR7D2, OR5H15, ALCAM, VPS39, MIMS2, TSNARE1, GPR156, TCTN1, EEA1, PTGS1, EPS8, TENT4A, LHPP, MIMS1, CAMTA1, P4HTM, NAP1L5, EPB41, ELOA, EEPD1, NMNAT1, TNFRSF11A, LATS2, SLCO2B1, SLFN11, EPB41L4A, TRPV4, ABR, KDM2B, CELF2, CKAP5, WHRN, PIK3CD, RAPGEF1, RGMA, PROK1, MBD3L4, HAAO, TIMM21, BPNT2, AVPR1B, SPAG9, INSL5, EPHB2, SSBP2, CABIN1, CELF4, PTPN12, ZNF367, MAPKAPK5, SIK1, TBC1D2, DAP, C5AR2, KLF13, VPS37B, LDLRAD3, CHRNE, TSPAN15, FLRT2, SPACA4, ADK, RBM38, GRHL2, LPIN3, ADGRV1, BTN3A1, SSBP3, ZFAND3, LGALS3, ZDHHC19, SLC8A1, XKR8, PIK3C2B, PHF11, SVOP, HSPA8, KMT5A, SCIN, GPNMB, G3BP2, COL23A1, APLP2, EIF4A2, LGALSL, QKI, BCAP31, LYPD2, MOGAT1, METTL1, STIM2, SORL1, ADGRG2, OR2B11, GPATCH2L, ALAS1, LRP1, MED15, RASGEF1C, GAA, RAB20, APOBEC4, ANGPT1, CEACAM21, AKR1B1, MAP6D1, RPS27A, RNF4, GPR157, NEU3, SLC5A3, GRK3, NOAZFP, CD163, PLTP, NUP98, TMEM179, CALHM3, SLC27A1, FOXN2, TMEM43, TRIB1, GPR88, RNF187, SLC25A24, AMZ1, PPARA, HIP1, SLC37A2, APCDD1, N4BP1, ZNF407, ANLN, SFSWAP, HSD17B3, ELF2, CMIP, FGR, RMI2, ACTL7B, PLAC9, GEMIN6, PHC2, ASGR2, PAK6, TRERF1, CD82, ZNRF2, EIF3D, HDAC9, CYBB, CTIF, SOAT1, NR2C1, SMIM2, HERC1, NSUN7, FOXL2, CAPZA3, THNSL2, A4GNT, CASP12, OLFML2B, MAOA, RASSF3, SHROOM3, SPATA32, APOO, HGF, SNX11, ZNF395, ANAPC7, ZBTB14, LRFN2, ZNF648, REV1, CYB5A, FZD1, RMC1, PREX1, COPS3, GOLGA5, TLN2, IRF2BP2, PPP2R5C, ABHD15, FAM9C, CASKIN2, ADORA2B, STX8, AP4E1, BOD1L1, CD109, MEF2A, LRGUK, KCTD12, NAPRT, RHEB, MSC, PITPNC1, CD180, AKT1, PUDP, FCHSD2, TATDN2, PTCH2, H1-7, EFCAB10, VSIG4, ATXN1, RNF112, DIPK2A, SLC1A3, BLTP3A, SLC25A19, SNX1, MAP4K4, PPM1B, GOT1L1, UMODL1, IL12B, LHFPL2, MARK2, DHX40, DCUN1D1, MX1, BCL11A, AMBRA1, TMEM100, PWWP2A, CD1D, BLM, TMEM164, UBR5, MAMDC2, YTHDF3, MINDY3, FASLG, PDXK, CTSL, CYP17A1, VAV3, PRKX, PDSS1, PARL, CLIC4, SPIRE2, GSG1, C14orf132, DICER1, ABTB1, ANXA4, BHMT, MGA, SNAPIN, CLPB, STXBP5, CACNB4, ATPAF2, SYNGAP1, RAPGEF2, TGFA, GPR65, AOC1, ATP10A, GNG13, PHLPP1, INPP5D, SLC7A10, PCSK6, GJB6, IFNGR1, HECTD1, DDX3X, CERS3, KLLN, SLC16A3, SEC23A, CPVL, WDFY1, KBTBD8, SWAP70, CD247, DUSP22, TARS1, MRC1, KIF9, IL22RA2, RUFY1, APTX, RUNX2, GNPTAB, CMA1, CAB39, TNC, HSPB1, CORO2A, TRIT1, ZCCHC13, GRAMD4, TTC8, PANK3, ST8SIA4, EED, NECAP1, MTPAP, LHX4, CHST11, CHI3L1, LRRC8C, SACM1L, PDZRN4, ABHD2, RNF111, PYGB, LTBP2, CGNL1, KLF6, PLEKHO1, AFF1, SMAP2, ALKBH1, ONECUT1, FAM241A, B3GNT8, GLIPR1, PGD, RALB, PCARE, TOR3A, ANXA1, PSMG1, SEC11A, SERPINI2, PACS1, OR8D1, GALK2, ZPLD1, SLC13A3, TRPV5, ATL2, RNF24, RCSD1, ARAP2, MAST4, OR7G3, PHETA1, TMTC2, NRSN1, ACTL9, TNFAIP8, TM6SF1, PLXDC1, AMDHD1, ZC3H12C, FANCB, ATP1B1, TNFSF13B, MAP3K3, PSTPIP1, TGFBR2, SPIDR, RESP18, THAP12, AKR1A1, KSR1, DAPK1, SNX24, GCLC, TXN2, AGAP5, PLEKHH2, ACO2, ZNF557, SCARB2, CTTN, UQCR10, TOMM40, RCOR1, EVA1B, FOLR2, CCR1, ALOX5, ZSCAN20, DDHD1, NLRC5, MAML3, TMEM176A, TMX3, TPBGL, TECTA, RSPO4, FAM184A, LAMC2, DAB2IP, TANC2, CDKN2AIP, ITGB5, RASEF, ADCY1, SH3PXD2B, NFXL1, SPOCK1, TAC4, RCBTB1, FMOD, CYB5D2, C3, P2RY2, TMEM216, SDC3, LMX1B, TPRKB, ZSCAN5A, DRC8, MEPE, OGFOD2, FEM1C, PDE4DIP, ATG7, GALK1, HENMT1, FANCD2, ARHGAP25, PARP8, CD302, NCOA7, PSEN1, CAMK2D, DPF1, PITPNB, SH2D1B, HELZ, MGARP, ODF1, NRP2, NUMB, FAM8A1, KCNV1, SPRY1, KCTD1, DSE, HSBP1, HSPB9, IRAK1, JKAMP, NMB, GSE1, ICOS, RTN1, DACT1, ITPRID2, XRN1, KIRREL1, LRRC17, NARS2, KCNK13, HSF2BP, FABP5, ADGRG6, DNASE2B, ADGRE1, MRPS6, CLEC3B, UNC79, POMT2, BTBD9, VAC14, JAML, ASAP3, FUCA1, GFI1, DNAAF19, C12orf76, NEMF, NLRP6, XPO6, PIP4K2A, AMY2B, SSTR2, SH3RF3, ARRDC3, PIAS2, REEP3, DHX57, COQ7, CCL23, GIMAP2, ANXA11, ADGRF1, SIAH3, KCNF1, PACC1, ARRDC2, TAPT1, GNGT2, AKAP10, MAPKAP1, CPT1A, DLX4, ANKRD11, PAPLN, KCNMA1, PLXND1, BASP1, C16orf54, RAD23B, TACR1, XCR1, RASAL1, CDH23, PLIN2, SHH, H3-5, KATNB1, PRKCQ, CDC5L, ZNF333, STXBP6, H4C8, EGR1, RFC3, RPL35A, HK1, NFIA, CEPT1, ZMYND8, KCNQ1, SLC31A1, ACSM4, GRB2, LPIN2, OSBPL3, SETBP1, IPCEF1, SHISA8, ABI3BP, TMEM208, KCNA3, NOS1AP, NSMAF, TMEM222, NUP210, DBF4, ZBTB10, TFEB, KMT2C, FER1L6, UBE2D1, FOXO1, TBL2, ANTXR1, SARAF, SRSF7, CDIP1, AOAH, HGD, MFSD1, TPRG1, DDX47, IFNAR1, SLC38A4, HIVEP2, TMBIM1, TRIM24, RSL24D1, QTMAN, SPRED2, BHLHE41, PLGLB2, NLRP12, SDS, SHB, TMEM14A, RBM23, ATP6V1C1, AKIRIN2, NCEH1, BHLHA9, VMP1, STEAP3, NRTN, CPSF2, RYBP, HSPH1, SLC7A11, CCN4, APAF1, F12, PPARG, NR0B1, LGI1, ZBTB8B, PLEKHM2, CRTAM, RGS1, TRIM14, HACD4, CEMIP2, GSAP, B3GNT5, IGSF6, RPS24, ADAMTS5, KLHL25, NFU1, RAD51B, HERPUD2, TNFSF14, IFNAR2, ANK3, HPGD, SNRPC, TSLIG3B, SUMF1, CSRP1, PSMD9, ZNF771, TNFSF8, CUX2, TAFA3, ASRGL1, RAP2B, RAPSN, CCNE1, TKT, TOB1, ATP6V1G3, CHD2, GPR141, OLAH, PIGC, FAM20A, CCL17, MGME1, SMPD3, CHD9, CPB2, WDR11, FBLIM1, CDKN1A, MMP9, MYLK3, TOP2B, SLC5A4, CHML, LMO4, STK32C, SLC45A1, SMCO4, GGTLC2, ACAP2, HDDC2, CCNL1, DNMT1, EXTL3, SFXN2, DNAJC5B, P2RY6, HES1, PLEKHA2, ADGRD1, CAT, KIF13B, ELMO2, CSGALNACT2, RTN4, POMP, C11orf58, INPP4A, IST1, NDE1, MYL2, VCAM1, PLPP3, JUN, SNAP29, CYP27A1, PPP1R15B, SCD, PLPP2, PPP4R3A, CRP, HS2ST1, CDK2AP1, ZFP36L1, SLC35B4, PTPRJ, DCLK2, KCNMB4, CACNA1D, GPR155, AKR1D1, FGF21, HK2, TET2, HDAC4, RALA, FAM13A, S1PR3, HILPDA, METTL21A, PICK1, AKR1E2, BEGAIN, FUS, TMEM260, FHIT, MACC1, MAP2K6, NEK6, COMMD6, PTAFR, SREBF1, SH3TC1, USP3, HERPUD1, RFPL2, TMCC2, WDFY4, HS3ST1, UGCG, CPQ, LSM6, BEND5, PDE3A, POLD3, PLXDC2, AZIN1, RELL1, ZDHHC3, ANKRD17, PCIF1, MAG, CENPP, IL1R2, WDFY3, CTTNBP2NL, ANO5, FIGNL1, BRI3, ADRB2, SIPA1L3, CITED2, PLEKHA6, CDCA7, NIPAL2, TBC1D22A, RAB11A, SUSD1, TTC7A, EDEM2, SNTB1, CCR5, EFCAB12, ENPP2, ZCCHC14, SLC47A2, DCSTAMP, KNOP1, GASK1B, ZC3H4, ZBTB33, CDS2, RASL11A, CLDN34, HS6ST1, VAMP4, PLCL1, PDCD1LG2, WDR5, MTDH, NCOR2, EDNRB, SAMHD1, GUCY2F, SPSB1, PDLIM1, DNAJC13, HIBADH, IVD, WDR26, P2RY1, TMEM87B, AGGF1, UBR2, BLOC1S2, PENK, NECTIN1, FLI1, DPP4, MAN2A1, NANS, NAGLU, AP1S3, LPIN1, SLC16A1, RNF149, ENTPD7, HP1BP3, SAP25, CST3, PGPEP1L, GBE1, MATN1, SRSF12, SNX10, PRCP, PPARD, CHGA, FN1, ZZEF1, ACSL1, CPED1, ZNF669, DOP1B, MMS19, HNMT, MMP27, NRIP3, UBE2D3, SP7, SLC9A9, ARHGEF10L, PTBP2, TBC1D2B, SUFU, PCDH8, CDKN1C, NFATC2, EML6, CARMIL1, CHMP3, PPP1R21, ZCCHC2, RNF125, CDKN2B, TRMT9B, SLC29A3, EMC3, HPS3, EGLN3, HTR2B, SMIM20, ANKDD1A, SEL1L, ZMIZ2, RASA1, FAM193A, SDHB, CD52, SERPINF1, SRP14, UBE4B, KITLG, CHD4, TMC6, EFNA3, AXL, TXNDC16, TACC3, COQ6, CCDC40, PPP1R37, LEPROTL1, KIF2C, FRMD4B, AKAP14, CTSH, LCP2, B3GNT7, SLC41A2, CHSY1, NEDD9, MAPK3, AP1M2, INIP, DNAJB12, STUM, VRK1, NAALADL2, LAMTOR5, PEX14, ARL1, COL11A2, TSHZ3, MBL2, ABHD12, UBE2E2, MAN1A1, MYO1E, AGPAT4, GPR82, ZNF703, LIPC, SLC46A3, TRHDE, FYB1, TTF1, PCCA, SCAMP2, SUSD2, CD22, VPS53, NDUFV2, TTLL7, FBXL14, MAF, NFIL3, GRAMD1B, TPD52L1, GRINA, LILRA4, TP53BP2, NPAS3, GIMAP4, PCDH9, TGFB2, ITPRIPL2, OSBPL8, CDK5RAP2, RNF144B, MYOM2, THBS1, CD3E, MACF1, TMEM14C, LPCAT1, RCOR2, MRGPRD, POMZP3, PRKAG2, GADD45G, SYNE1, MGRN1, OTC, PLA2G6, HEXB, PTGR3, MCM3, ELOVL4, RBPJ, SRGAP1, NCOA2, GNA12, EGLN2, ZZZ3, DELE1, TINAGL1, RNASEH2B, RUNX1, LPL, MREG, RPL39, AUH, C12orf57, TRIM27, DNAJC9, MZT2A, ZNF365, MINK1, USP39, MGST2, FARSB, EIF2AK3, NOD1, KATNAL1, E2F3, MYC, RPL19, NFRKB, CHRNA6, ATXN3L, FGGY, DEGS2, MRO, KLF7, OLIG1, TDRD10, ANXA3, ZNF79, RAB5IF, NPC1, GRHL1, LIAS, TMCO5A, CTBS, PDE3B, MS4A4A, CBR4, DPEP2, KIF26B, ORM2, KIF5B, USP9X, ADAM28, SYK, MPC1, ST6GAL1, CIITA, PACRG, SLC36A1, ORAI1, ARHGAP22, A3GALT2, TMPRSS9, ERO1B, S100A10, TBC1D14, UPK3A, SPIN3, MBP, CRY2, TCF7L2, ATP6V0C, EOMES, SULT1B1, GXYLT1, RAB35, AHR, THRA, ADIPOR1, NUP42, GADD45B, CTSD, KCNE1, MYL4, SNN, PANX3, NRXN2, HPCAL1, IPO9, ITPR1, NPIPB5, DSC1, IRF2BPL, TXNIP, ZBTB9, PDK1, PPP3R2, SNX27, TSPYL5, TXNL1, NT5C2, TAB1, BTG1, POC1A, HADHB, STX6, NSUN5, EMP1, TBC1D12, FAM20C, CNIH1, NT5C, CEP152, CACUL1, ZNF774, RREB1, INTS10, DOCK2, GALR1, CHRNA9, TMEM51, TMEM250, MTMR1, ADSS2, ANAPC16, ARPP19, TRAM1, TVP23A, CNEP1R1, SFMBT2, NINJ2, CSF1R, IL18, MACROH2A1, MEF2D, TXNDC2, HLA-A, EDDM3A, NRXN1, SEMA3D, LSG1, ZNF804A, NSMF, ECHDC1, SCIMP, UBA6, PTPN9, IFNK, MOB1B, PLEKHO2, KANSL3, BCL2L14, SLC37A1, ATP6V0D2, CD47, FAM187B, PLAT, FBXL20, FGL1, ADGRE3, STK40, NSL1, SHISA5, CTNNA3, PRKCA, GJA10, DLST, SSR1, GSS, BIRC3, ZNF609, TMEM270, WDSUB1, RIC3, TESK2, EEF2K, PTPN1, NAIF1, TSPAN14, SGSH, KRT78, CHRM3, ATP6V0A1, TXNL4B, AKR1C4, EYA2, GFRA2, ERI1, LITAF, TMEM212, ELMO1, TBXT, SNX18, CDK5RAP3, LGALS3BP, TRAK1, MYH9, CA2, MYO16, BLID, PSME3IP1, GRIN2C, TMT1A, HAUS6, ST14, SLC23A2, BCL9L, SLC16A10, CPEB2, CRTC1, PIK3R1, MBD2, TOMM20, RHO, RHPN1, UBE2F, SGMS1, CALML4, SDC1, ITGAE, NSD2, NAA20, GPC5, HEXA, NUP58, IGF2R, ZNF706, TMEM65, STRN4

Column: NIHMS77085-supplement-Table_S2.xlsx-Table_S2B_Genes_H3K27ac_prom-Table_S2B_Genes_with_H3K27ac_dynamic_promoters
Caption: differentiation gain or loss clusters are associated with leukocyte differentiation, activation, metabolism, and phagocytosis (**Table S2**)
Genes (172): OPHN1, PNPLA3, GIMAP8, FEM1B, VMAC, C1QC, CSTB, RNF19A, ASAP1, SPARC, LPAR2, IL20RB, MGLL, SPRY2, SPP1, LIPA, PDGFA, TGIF1, NPR1, CD59, MYOZ1, CDK18, MMP9, CHI3L1, GCLC, C1QB, CD276, SLAMF8, DCSTAMP, SCIN, TNFSF9, INTS14, MREG, ST6GALNAC6, NCKAP1, ZNF398, FAXDC2, LSS, NTN5, SH3RF3, RARRES1, MRGPRF, OCSTAMP, UNC13B, ASPHD1, SLAMF9, WFS1, LPL, SBK3, COX14, SIGLEC15, DAGLA, OVOL1, SAMD4A, NR1H3, PLA2G4C, SDC1, DICER1, MRPL39, PHLDA3, SORBS3, GREM1, TREM2, KCNA10, DYRK3, CCND1, EVL, PKNOX1, TAFA3, LARP1, MTUS1, PDLIM4, MYO1H, EEF1AKMT3, PTGR1, CNIH3, VAT1, CR1L, DDO, C1orf198, ABCC3, ADAMDEC1, MCOLN3, HS3ST2, NRP2, ABCC5, MME, TRIM31, ATP1B1, MID2, CYP27B1, PAPLN, PPIC, MACROH2A2, HSD17B14, RTN4R, THRA, UCHL1, FABP4, NUPR1, PSD2, CDKN1A, TM4SF19, PBX4, DHCR24, PIR, BCAR1, FABP3, TPRA1, AKAP1, GM2A, CD81, MYO1D, CYGB, PSEN2, OLFML2B, FCMR, SPSB1, FAM180B, SCD, GPC4, R3HCC1, NAV2, CLDN23, ESRP2, CTSK, PLA2G7, CLDN12, TBC1D16, ALOX15B, SLC2A5, LOXL3, LSR, NRP1, BBS5, PLPP3, KCNJ5, ZMYND8, SNX22, ADRA2B, CYP27A1, ACOT2, EPDR1, ZSCAN20, HTRA4, LCTL, SLC7A8, ATP6V0D2, BHLHE41, HSD3B7, THRB, APOE, GSDME, APOC1, IL1RN, RAB42, PC, CRYM, SIT1, HAGHL, C8orf58, AIFM2, GTF2IRD1, PRXL2A, FAIM, AP3M2, RABAC1, PXDC1, RILPL1, KCNF1, ITGA3, TRIM47

Column: NIHMS77085-supplement-Table_S2.xlsx-Table_S2B_Genes_H3K27ac_prom-Unnamed_1
Caption: differentiation gain or loss clusters are associated with leukocyte differentiation, activation, metabolism, and phagocytosis (**Table S2**)
Genes (494): MSC, SLAMF1, BTG3, TNFAIP3, GNG11, STARD10, ANTXRL, USP13, AIM2, CMPK2, TNFAIP2, GADD45B, PKN3, F3, GGT5, PPM1N, BCL2L11, MAML2, HEY1, CALY, ENAH, RHEBL1, GBP5, LHFPL6, OTUD7B, ADGRA2, SLC41A1, STEAP3, AGK, TGFA, KIF3B, GPR137B, FLOT2, TNF, CERCAM, MARK2, RNF135, XKR6, NINJ1, MYH11, NEDD4, LPAR1, RND1, HTR7, LIF, BACH1, KDM2B, IKBKE, STEAP1B, IFT56, TNIP1, RIPK2, ARHGAP33, SMIM30, TAPBP, MCOLN2, HLA-A, CLEC12A, AFDN, STX6, PSD3, SOCS1, SMAGP, BLK, DLL4, CPAMD8, ELOVL7, PDGFB, NFE2L3, TRPM2, TXN, KAT7, IL12B, LILRB1, KCNJ2, SYCE3, HIVEP3, IL15RA, CPT1B, FBXO6, COXFA4L3, CCL4, STEAP1, AMOTL1, CYTH3, IFT57, PDGFRL, PLEKHA8, FSCN1, FLT1, MDGA1, CXCL8, MBNL1, UNKL, LY6E, MSRB3, HAUS5, IL1A, MAP1LC3A, SEMA3F, NRARP, PIM2, IFIT5, ECE1, RAB13, NSUN7, CLEC4E, TMEM131, ANXA3, SMUG1, SAMSN1, CCL3, IRX5, TIFA, SLC25A42, JAK1, KRABD5, NIPAL3, CPD, SRSF12, MIA3, GNAI1, STT3B, CBX4, TRAF1, KCNMB1, ABHD17C, RUNX3, IFT43, IL36G, NTNG2, AGBL2, SOCS2, CDKN2A, MINDY3, TRIM26, KMT2A, CCL23, EPB41L3, C2orf81, ZKSCAN8, PDCD1, EREG, FKBP5, EVA1C, DLL1, TOR1B, PLPPR3, HES1, KCNA3, NUDT14, CFB, MAGI2, MAPRE3, TLCD3A, MMP14, TNFAIP6, INHBA, CCL2, GNB5, ITIH6, HHLA2, ZBTB10, HES4, TMOD2, DNAJB5, ADNP2, ITGB8, MAPK11, SLC7A11, NFATC1, FKTN, NKX3-1, TSPAN33, NDUFAF6, DUSP2, NOP53, ZFYVE28, CPXM1, ADGRG5, CCNE2, RASGRP1, C2CD4B, GCKR, DUSP16, HLA-DOB, GCNT4, RECK, KIF21B, ETV7, TRIP10, PANX2, PLAC8, LSS, ARHGEF10L, P2RY6, RNASEL, APCDD1, PLEK2, IRF4, C1orf159, UST, CSRP2, TNFRSF1B, RNF144B, LAMP3, LRRC32, USP18, CCR7, RAMP1, TNFRSF18, MBOAT2, ABAT, GYPE, COMMD7, RSAD2, CD38, CASP5, BCL2, TLE1, RASSF5, PLD1, THBS1, CD274, IRAK2, MUC17, SLAMF7, SCN1B, GXYLT2, PROCR, KCNH8, FLT3LG, CEMIP, ST3GAL1, CCL1, ARHGAP23, HELZ2, RCBTB1, PELO, HERC6, SGPP2, MT1F, PRPF3, MT1M, CHST2, XAF1, FFAR1, AURKB, PRTFDC1, KIF17, IL7, IL6, ABTB2, NFIX, NR6A1, TAF4B, PLEC, CCNF, GPR153, MAMLD1, GABBR1, ZFPM2, CXCL5, C1QTNF1, GAS6, CCL7, PLEKHA4, TTLL7, C2CD4A, DHX58, GRAMD1A, RAB15, IRS2, BHLHE22, SLCO5A1, CTNNAL1, TRANK1, MAGI3, PSMD11, UBE2Z, DDX60, TREML4, NPRL2, MACC1, FERMT2, DAXX, ATP8B2, BCL2L10, BBS1, CLIC4, APP, MSANTD3, TYRO3, PLAGL2, OLIG2, NECTIN2, RAD50, IFI44L, FGF2, PSMD14, IL7R, SRC, MRPL52, FKBP11, PAPSS2, SLCO4A1, CRIM1, HMGA2, MYO1G, SIX5, AGRN, ASCL2, PLPP1, FJX1, RTL3, ZNF521, MT1G, ARL5B, PVR, ZFYVE9, HDGFL3, SEC61B, STAT4, GRHL3, MT1E, LRRC49, KIAA1586, IL2RA, SLC8A3, ASAP2, ADARB1, HERC5, CDC42EP2, STAMBPL1, SLC41A2, CKB, INSM1, FOXD3, MT1H, JAK3, POGLUT1, ADORA2A, NDUFV1, BANP, PFKFB3, ING1, AP1S3, LY6K, TRIM62, PRR7, ISG15, RGS16, DDR1, ULK2, CIB2, SPATC1, LRIG1, COL24A1, CXCL1, BATF, AK4, H3C7, HAS1, TMEM229B, NCR3LG1, ITPKA, NRXN2, DUSP8, TMEM92, YIPF3, SH3PXD2B, WHRN, YWHAE, VMO1, SAMTOR, PDPN, D2HGDH, TRIB3, PLXNB1, NPTN, CD200, PDE2A, CARD16, BCL9L, BMAL2, UNC119, BASP1, GAB2, ZSWIM4, LILRA3, HS3ST3B1, YPEL2, PSTPIP2, ADTRP, CCL19, OXSR1, CXCL6, RFC3, GPSM1, SSTR2, IL23A, LAD1, NDP, ERI3, CEP20, MED6, OASL, CSF3, JADE3, NFKBIZ, MYO1B, IL15, UNC119B, JMY, ELOVL5, ADA, ANXA6, IFI6, MARCKS, ALKBH3, ZKSCAN4, SH2D3A, PTGIR, CD59, TMEM132A, SPATA32, PRICKLE3, IFITM3, MIS18A, NT5E, SLC23A1, EBF1, ZNF593, SLC16A10, MET, HCAR2, NSMF, HAPLN3, ACOD1, APBB2, SPEF2, TNFRSF6B, BCL2L14, TBC1D9, NIBAN1, CRAMP1, PIGA, IDO1, ABCA1, NTN1, MT1A, PLEKHH1, PHC1, UCKL1, HCAR3, IFIT3, BATF3, B3GNT7, ACSL1, ADAMTS2, SOCS3, PRLR, TNFRSF4, HDAC7, EBI3, SRMS, RCN1, C3, LMLN, BAALC, EBPL, GJB2, MUC1, BIRC3, BMP6, UNC5C, IZUMO1, AKT3, TNFSF13B, FAM170A, SERPING1, CXCL3, ADM, CD80, FEZ1, CEBPB, WASF1, DUSP4, NCR1, OPTN, CLEC4D, CYB5R2, EBF4, IFIT1
